Gene lists read by software from the paper's tables and supplementary files (Rummagene). Names were converted to human gene symbols, whatever the organism studied; row order is not kept.

Genes (5): C2 C3 C4A C5 C6
Column: 41746_2025_Article_2236.nxml-Table_8-Centre

Paper: PMC12756232
